Paper: PMC4391300 (part 2 of 2)
Gene lists read by software from the paper's tables and supplementary files (Rummagene). Names were converted to human gene symbols, whatever the organism studied; row order is not kept.

Column: 13148_2014_94_MOESM12_ESM.xlsx-S15-Unnamed_4
Caption: 232 middle- and 259 late-stage DMGs according to CGI involvement (Additional file 9: Table S**12**)  Additional file 12: Table S15: Early HCC development-associated DMGs in cfDNA as determined by genomic CGI-shore involvement. (XLSX 109 KB)
Genes (1244): ABCA3, ABCB9, ABCF2, ABCG1, ABCG4, ABTB1, ACADVL, ACAT2, ACD, ACSF2, ACTN1, ACTN3, ACTR10, ADAM11, ADAMTS15, ADAMTS17, ADAMTS8, ADAMTSL2, ADAMTSL5, ADCK2, ADD3, ADGRA1, ADGRA2, ADGRB1, ADGRD1, ADGRF3, ADGRL1, ADGRL4, ADIRF, AFF3, AFMID, AGAP1, AGBL2, AGPAT1, AHCTF1, AHCY, AHDC1, AHRR, AK6, AKAP12, AKR1B1, AKT1S1, ALDH4A1, ALDH5A1, ALK, ALOX5, ALX3, ALX4, AMN, AMN1, ANAPC2, ANGPTL8, ANK1, ANKH, ANKHD1, ANKHD1-EIF4EBP3, ANKRD13B, ANKRD13C, ANKRD27, ANKS6, ANXA7, AP1B1, APLP2, ARHGAP1, ARHGAP19, ARHGAP35, ARHGAP8, ARHGEF10L, ARHGEF39, ARID3A, ARK2N, ARL2BP, ARLN, ARMC9, ARSD, ARVCF, ASAP1, ASAP2, ASTN2, ATG16L2, ATG4B, ATG5, ATL1, ATN1, ATP11A, ATP13A1, ATP5PO, ATP6V0E1, ATP9B, ATXN3, ATXN7L2, AUTS2, B3GALNT2, B3GNT3, B3GNT5, B4GALNT2, B4GALT3, B9D1, B9D2, BAIAP2L1, BANF1, BANP, BASP1, BBOF1, BCAR1, BCL2L13, BCL9L, BCLAF1, BCOR, BEGAIN, BET1L, BHLHA9, BICDL1, BID, BORCS8-MEF2B, BRAT1, BRI3, BSCL2, BSX, BTF3L4, BTNL9, C14orf93, C1QL4, C20orf144, C5orf15, C5orf24, C6orf132, CA9, CABCOCO1, CACNA2D2, CACNG1, CACNG8, CACTIN, CALY, CAPN2, CAPN5, CARMIL2, CARMIL3, CARS2, CASZ1, CATSPER1, CBL, CBX1, CBX7, CCDC12, CCDC157, CCDC159, CCDC3, CCDC42, CCDC47, CCDC85C, CCM2L, CCNB1, CCND2, CCNT2, CD6, CD9, CDC42BPG, CDC45, CDC50B, CDH4, CDK19, CDK2AP2, CELF4, CELF5, CELSR3, CEND1, CENPM, CEP104, CEP72, CERK, CFAP410, CFAP418, CFAP73, CFAP74, CFAP90, CFAP97D1, CFD, CFDP1, CGGBP1, CHAD, CHCHD6, CHCT1, CHEK2, CHERP, CHLSN, CHRD, CHRNA2, CHST6, CLBA1, CLCN2, CLEC2L, CLGN, CLIC4, CLMB, CLPSL2, CLTCL1, CMPK1, CMTM3, CNN2, CNPY1, CNTLN, COG8, COL13A1, COLEC11, COPG1, COTL1, COX14, COX4I1, CPA1, CPM, CPNE9, CPT1C, CRACDL, CRISPLD2, CRLF1, CRPPA, CRTC1, CRTC2, CRYBG3, CRYGN, CRYM, CSAD, CST3, CTC1, CTCF, CTDP1, CTSH, CTU1, CUL4A, CYB561D1, CYP2A13, CYP2F1, CYTH2, D2HGDH, DCAF4, DCTD, DCUN1D5, DDA1, DDHD2, DDX19A, DDX3Y, DDX56, DEGS2, DENND4B, DEPDC1, DFFB, DGCR8, DGKZ, DHPS, DHRS13, DHRS3, DHX36, DIRAS1, DKKL1, DLEC1, DLGAP2, DLGAP3, DLL3, DLL4, DMPK, DMRT1, DNAAF3, DNAH10, DNAH2, DNAJA2, DNAJB2, DNAJC17, DNAJC19, DNAJC2, DNASE2, DNM1, DOC2A, DOCK1, DOCK6, DPP3, DPY19L3, DPY19L4, DPY30, DRC9, DSCAM, DUSP11, DUSP28, DUSP29, DUSP3, DYNC2I1, E2F4, EBF4, ECE2, ECHS1, EDN3, EFCAB10, EFCC1, EFHD2, EGFL7, EGFL8, EHBP1L1, EHD1, EIF2B3, EIF3B, EIF3D, EIF3I, EIF4E, EIF5A, EIF5B, ELANE, ELK1, ELK3, ELL, ELL2, ELMOD3, EMILIN3, EML2, EMP2, ENPP6, EPB41L5, EPHA10, EPHA8, EPN3, ERCC6, ERN2, ESR1, EVA1C, EVC2, EXOC3L1, FA2H, FADD, FADS2, FAM124A, FAM167A, FAM221A, FAM222A, FAM222B, FAM234A, FAM32A, FAM8A1, FAM90A1, FANCC, FAT1, FAT4, FBF1, FBLN2, FBXL18, FBXL19, FBXO15, FBXO17, FBXO31, FCHO1, FDX2, FDXR, FER, FOCAD, FOS, FOXE3, FOXF2, FRMD1, FRMD4A, FRZB, FSCN2, FUT2, FUT3, GABBR1, GALNS, GALNT9, GATM, GCC2, GEMIN2, GEMIN4, GFAP, GGT1, GIPC2, GIPR, GIT1, GLIPR2, GLT8D1, GMEB2, GMIP, GNAL, GNAZ, GNG3, GNG7, GNS, GON7, GPC1, GPC5, GPR107, GPR108, GPR160, GPT2, GRAMD1C, GRID2IP, GRIK4, GRIN1, GRWD1, GTF3C3, GTSE1, GUCY2D, H2BC3, H2BW1, HACE1, HADH, HAL, HAPLN1, HAS3, HCN2, HDAC4, HERC3, HEXA, HEXD, HEYL, HHIPL1, HINFP, HIPK4, HMGB3, HMGN4, HMOX2, HNRNPDL, HOXC10, HOXC4, HOXC5, HOXC6, HPCA, HS1BP3, HSBP1, HSF4, HSPA4, HTATIP2, HTR1A, HTR6, HTR7, HUS1, HYAL1, HYLS1, IAH1, ICAM4, ICE1, IER3IP1, IFIT5, IFNAR2, IFT140, IGDCC3, IGDCC4, IGF1R, IGF2BP1, IGLON5, IK, IL17C, IL17RB, IL36R, IL40, IL4I1, INCA1, INPP5K, INSYN2A, INTS11, INTS3, INTS7, IQCE, IQSEC1, IRAK2, IRF2BPL, IRX4, ITCH, ITGA3, ITGB4, JADE2, JAG1, JAGN1, JARID2, JDP2, JMJD6, JPH2, JPH3, JRKL, JTB, KALRN, KANK2, KATNA1, KAZN, KCNAB3, KCNC3, KCNC4, KCND3, KCNN1, KCNN3, KCNQ1, KCNT1, KCP, KCTD21, KEAP1, KHDC1, KIAA1549L, KIAA1614, KIAA2013, KIF13B, KIF1C, KIF26B, KLC1, KLC3, KLF1, KLHL22, KMT5B, KRT8, LAD1, LAMA1, LAMP1, LAMTOR5, LBX2, LCMT2, LDLRAD2, LDLRAD4, LEF1, LFNG, LGALS1, LHB, LHX3, LIMD2, LIN7B, LINGO3, LITAF, LLPH, LMAN2, LMX1A, LOXL1, LOXL2, LOXL4, LPAR3, LRP11, LRP5, LRRC20, LRRC75B, LRRFIP1, LRRN4, LRRN4CL, LSM12, LSM7, LTO1, LY6G5C, LYRM4, LZTS1, MACF1, MACROD1, MAD1L1, MAFG, MAGED2, MAGI2, MAP3K12, MAP3K9, MAPK1, MAPK11, MAPK8IP1, MAPKAPK5, MAPRE1, MARK4, MAST3, MATCAP1, MATCAP2, MBOAT7, MBP, MCF2L2, MDFI, ME2, MED27, MEGF11, MELK, MEN1, METTL1, METTL15, MFN2, MGRN1, MIEF2, MIER2, MIS18BP1, MKNK2, MKRN1, MLPH, MMP14, MMP15, MMP24, MMP9, MMRN2, MMS19, MMS22L, MNMIP1, MNS1, MOB2, MOB3A, MOCOS, MOGS, MORC2, MOSPD3, MPND, MPPE1, MPST, MRC2, MRE11, MRGPRF, MRI1, MRNIP, MROH5, MRPL41, MRPL43, MRPL57, MRPS23, MRPS24, MRPS35, MRRF, MRTO4, MSI1, MSRA, MST1R, MTCH2, MTMR10, MTMR4, MTMR9, MTNAP1, MTNR1B, MTRFR, MVP, MXD3, MYH14, MYH3, MYO18A, MYO19, MYO5A, MYO9B, MYOZ3, MYT1, NACC1, NAGA, NAPA, NBPF10, NCDN, NCEH1, NCOA4, NCOA5, NCOR2, NDE1, NDNF, NDUFA10, NDUFA13, NDUFAF3, NDUFAF6, NDUFB6, NDUFC1, NECAB2, NECAB3, NECTIN1, NEFH, NEK5, NES, NEURL1, NFATC1, NFKB2, NFXL1, NGEF, NIPA2, NIT2, NKD2, NOL4, NOS3, NPHP4, NPLOC4, NPY4R, NR1H3, NR2F2, NR2F6, NR4A1, NRM, NRP2, NSUN2, NSUN5, NT5DC2, NUCLEOLIN, NUDT17, NUMBL, NUP62, NUTF2, NXN, NXT2, NYAP1, OBSCN, OBSL1, ODF2, OGA, OLFML2B, OPRD1, ORC6, OSBPL5, OTUB1, P2RX5, P2RY6, P3H3, PACS2, PAFAH1B3, PAK4, PALM2AKAP2, PAQR6, PARP16, PARP4, PBLD, PCDHA1, PCDHA2, PCDHA3, PCDHA4, PCDHA5, PCDHB12, PCDHB4, PCDHB5, PCDHGA1, PCDHGA10, PCDHGA11, PCDHGA12, PCDHGA2, PCDHGA3, PCDHGA4, PCDHGA5, PCDHGA6, PCDHGA7, PCDHGA8, PCDHGA9, PCDHGB1, PCDHGB2, PCDHGB3, PCDHGB4, PCDHGB5, PCDHGB6, PCDHGB7, PCDHGC3, PCDHGC4, PCED1B, PCNP, PCNT, PDCD11, PDE10A, PDE12, PDE1C, PDE4C, PDE5A, PDF, PDK2, PDLIM1, PDPK1, PDXDC1, PDXK, PDZD7, PEAR1, PEDS1-UBE2V1, PEX26, PFKFB2, PGAM5, PGBDF, PGM2L1, PGPEP1, PHF13, PHF2, PHKB, PIERCE1, PIEZO1, PIGH, PIGU, PIK3CD, PIP5K1C, PITPNM3, PLA2G15, PLA2G4C, PLA2G6, PLAC8, PLCB3, PLCD3, PLCE1, PLCH2, PLD1, PLD3, PLEC, PLEKHG4B, PLEKHG5, PLEKHG6, PLEKHH3, PLIN5, PLSCR3, PM20D2, PNKP, PNPLA7, PNPLA8, POLD1, POLD2, POLR1D, POLR3K, POM121, POMT2, PON3, PPARGC1B, PPM1E, PPP1CA, PPP1R15A, PPP1R1B, PPP1R26, PPP6R3, PRCD, PRDM15, PRDM16, PRDX1, PRKAB2, PRKAR1B, PRKCG, PRKCZ, PRKD2, PRMT2, PRMT5, PRMT7, PRNP, PROB1, PRORP, PROS1, PROSER3, PRPF3, PRPF31, PRPF4, PRPF8, PRPSAP1, PRPSAP2, PRR12, PRR5-ARHGAP8, PRR7, PRRG4, PRRT3, PRRT4, PRRX2, PRSS21, PRSS22, PRSS27, PSCA, PSEN2, PSMA1, PSMA6, PSMC1, PSME1, PSMG3, PTCH2, PTER, PTGIS, PTK2, PTPA, PTPN14, PTPN23, PTPRN2, PTPRS, PUF60, PVALB, PWP2, PXT1, PYGO2, PYY, R3HCC1L, RAB11FIP3, RAB18, RAB26, RAB36, RAB4B, RAB7A, RABL6, RAC1, RAF1, RANBP1, RANBP3, RASL10B, RASL11A, RASL11B, RBBP4, RBFOX3, RBIS, RBM17, RBPJL, RCN3, RCOR3, RDX, RECQL5, REEP1, REEP4, RFC2, RGS12, RHBDD1, RHBDF1, RHNO1, RILP, RIMS3, RIPK4, RNFT2, RNH1, RNPEPL1, ROBO3, RORA, RPA2, RPAP3, RPGRIP1, RPH3AL, RPL23A, RPL27, RPL31, RPL7A, RPN2, RPP21, RPS13, RPS18, RPS19BP1, RPUSD3, RRAS2, RREB1, RRM2, RRP7A, RSPH14, RUBCN, RUFY3, RUNDC3A, RUNX3, RUSC2, RWDD4, RXRA, RYR1, S1PR2, S1PR3, S1PR5, SACK1A, SACK1D, SACK1H, SAE1, SAMD15, SBK1, SCAMP1, SCNN1A, SDK2, SEC22C, SENP3, SERPINH1, SET, SETMAR, SFMBT1, SFSWAP, SFXN4, SH2B1, SH2B2, SH2D5, SH3GL1, SH3GL2, SHLD2, SHPK, SIM2, SIRAL1, SIRAL2, SKI, SLBP, SLC12A7, SLC15A3, SLC16A5, SLC17A5, SLC1A6, SLC22A3, SLC25A12, SLC25A18, SLC25A21, SLC25A39, SLC25A44, SLC27A5, SLC2A5, SLC30A2, SLC35B2, SLC38A10, SLC41A3, SLC43A1, SLC44A4, SLC4A7, SLC5A5, SLC60A2, SLC6A3, SLC6A7, SLC7A6, SLC8A2, SLF1, SLK, SLX4IP, SMAD7, SMARCA4, SMARCD3, SMG7, SMG9, SMIM45, SMYD4, SNAP29, SNED1, SNF8, SNRNP200, SNX17, SNX20, SNX6, SPAG1, SPAG17, SPAG6, SPATS2, SPECC1L, SPEF2, SPMIP6, SPNS2, SPR, SPRED3, SPSB4, SQLE, SQSTM1, SRD5A3, SREBF1, SRGAP3, SRP19, SRP54, SRRM3, SS18L1, SS18L2, SSC4D, SSC5D, SSU72, ST6GALNAC2, ST6GALNAC4, ST6GALNAC6, STMN1, SULT2B1, SULT4A1, SUMF2, SUN1, SYCN, SYCP2L, SYDE2, SYMPK, SYNM, SYP, SYT6, TAB1, TACC2, TAF15, TAF2, TAF5, TAF8, TAF9, TAFA5, TAP1, TAPBP, TARBP2, TARDBP, TARS1, TAX1BP1, TBC1D14, TBC1D17, TBC1D5, TBCB, TBX21, TBXT, TCF25, TCF3, TCHH, TCOF1, TCP1, TCTN3, TDP1, TDRD5, TDRP, TECR, TEKTL1, TEN1, TENT5B, TFAP2E, TGFB1I1, TGIF2-RAB5IF, THAP3, THAP4, THEM4, TIGAR, TIMM17B, TIMM44, TINCR, TJP3, TLCD3A, TLX2, TMCC2, TMED2, TMED4, TMEM127, TMEM129, TMEM134, TMEM141, TMEM143, TMEM145, TMEM14A, TMEM150C, TMEM176B, TMEM179, TMEM190, TMEM219, TMEM235, TMEM37, TMEM51, TNFRSF19, TNFRSF25, TNFRSF4, TNNC2, TNPO2, TNRC6B, TNXB, TOMM20, TPBGL, TPPP, TRAP1, TRAPPC10, TRAPPC14, TRAPPC9, TRERF1, TRIM32, TRIM39-RPP21, TRIP10, TRIP13, TRMT10C, TRPM4, TSHR, TSNARE1, TSPAN11, TSPAN4, TSPOAP1, TTBK1, TTLL9, TUBGCP3, TZMP1, U2AF2, UBAP1, UBE2G1, UBE2M, UBE2V1, UBE3B, UBR3, UCKL1, UNC13A, UNG, UNK, UNKL, UPF3A, UPF3B, UPK1A, UQCR10, URGCP-MRPS24, USF2, USO1, USP2, USP4, USP46, USP8, UST, UTY, VASH2, VCF1, VPS13D, VPS16, VPS26A, VSIG10L, VSTM2L, VSTM5, VSX1, VWA5B1, WASF3, WBP2NL, WDR45, WDR55, WDR74, WDR81, WIPF3, WNK2, WNK4, WNT2B, WNT3A, WNT6, WNT7A, WNT9A, WT1, XKR5, XKR6, XPNPEP3, XRRA1, XXYLT1, YJEFN3, YJU2, YTHDF1, ZACN, ZBED3, ZBTB11, ZBTB17, ZBTB38, ZBTB4, ZBTB7A, ZC3H18, ZC3HC1, ZCCHC2, ZCWPW1, ZDHHC19, ZDHHC4, ZFC3H1, ZFP1, ZFP42, ZFR2, ZFTRAF1, ZFYVE16, ZFYVE27, ZFYVE28, ZNF121, ZNF136, ZNF264, ZNF268, ZNF277, ZNF300, ZNF302, ZNF316, ZNF318, ZNF326, ZNF341, ZNF385C, ZNF398, ZNF417, ZNF429, ZNF485, ZNF514, ZNF517, ZNF529, ZNF532, ZNF568, ZNF578, ZNF639, ZNF678, ZNF692, ZNF7, ZNF70, ZNF778, ZNF83, ZNF831, ZNF837, ZNF839, ZNF844, ZNHIT3, ZSCAN2, ZSCAN32, ZW10

Column: 13148_2014_94_MOESM19_ESM.xlsx-S2-Supplementry_Table_S2_Primer_sets_of_multiplex-bisulfite_PCR_seq_analysis_of_candidate_genes
Caption: targets that were selected by qMSP in the independent plasma cfDNA samples (Additional file **19**)  Additional file 19: Table S2: Primer sets of Multiplex-BSP-seq analysis of candidate genes.*CpG dinucleotides flanked by BSP primers were counted . # for degenerate primer. Y = C/T and R = A/G. (XLSX 13 KB)
Genes (31): BARHL2, C2CD4B, CDKN2A, EIF2AK3, FGF3, FOXD3, FUT2, GALNT17, GAPDH, GPR158, H4C6, HS3ST3A1, KCNT1, KCNV1, NKX2-6, NKX6-1, PAX3, PRDM13, RASSF1, RAX, SFRP2, SHISA7, SLC19A3, SLC25A5, TAFA2, TBX1, TBX20, TNFRSF25, TOX2, TPBG, ZNF300

Column: 13148_2014_94_MOESM17_ESM.xlsx-S20-Unnamed_4
Caption: that 414 were shared by both malignancies, while 462 were specific to HCC and **17**  Additional file 17: Table S20: Plasma cfDNA DMGs in NSCLC after deletion of HCC DMGs. (XLSX 22 KB)
Genes (148): ACSL6, ADAMTS20, ADCY1, ADGRB1, AIFM2, ALOX5, APOLD1, ARHGAP40, ARHGAP6, ARMCX4, ATP10A, ATP5MC2, BACE1, C19orf25, C1orf35, CA2, CACNA1E, CALHM6, CAND2, CBFA2T3, CCDC60, CCK, CD160, CFAP57, COMP, CYP11A1, CYP26B1, DCAF12L2, DCAF15, DENND3, DHH, DHX58, DMTN, DSC2, DSCAML1, EPS8L2, ERICH6, FOXO3, FSD1, FUCA1, FZD10, GAD1, GDF1, GK, GLDN, GRIN1, GRIN3A, HAS1, HHIPL1, HOXA9, HOXC4, HOXD12, HOXD3, HOXD4, HPCAL4, HPF1, IL1RAPL2, INAFM1, INTS15, IRX1, ITGAE, ITGB4, KCNH2, KCNJ6, KIAA1755, L1CAM, L1TD1, LHX2, LHX3, LRRC8E, LYPD5, MAD1L1, MAP1B, MCF2L2, MECP2, MMP15, MNMIP1, MYH7, NCOR2, NEFM, NFIX, NINL, NKX3-2, NKX6-2, NLGN4Y, NOVA2, NR2F1, NR4A2, NTNG2, NXPH1, ONECUT2, OPRL1, PALLD, PCDHA10, PCDHA2, PCDHA7, PCDHA8, PCDHB10, PCDHB8, PCDHGC5, PDE4C, PEX39, PHLDB1, PHOX2B, PKD1, PLEKHH1, PLIN5, PROC, PTCHD4, PTPRF, RAB6B, RASIP1, RESP18, RFX4, RPTOR, RSPH9, SCML1, SCRT2, SH3PXD2A, SHANK3, SHROOM1, SIM1, SKOR1, SLC19A1, SLC26A5, SLC6A7, SLC9A3, SLITRK1, SOWAHB, SRGAP3, SRRM3, SSTR1, STMN3, SYT16, TBC1D10C, TBX2, TBXT, TEX22, TFAP2E, TOLLIP, TRIM15, TSC22D3, VGLL2, ZBTB16, ZNF502, ZNF578, ZP3, ZYG11A

Column: 13148_2014_94_MOESM10_ESM.xlsx-S13-Unnamed_4
Caption: 259 late-stage DMGs according to CGI involvement (Additional file 9: Table S12, Additional file **10**)  Additional file 10: Table S13: Middle HCC development-associated DMGs in cfDNA as determined by genomic CGI involvement. (XLSX 26 KB)
Genes (204): ABCB8, ADAM22, ADAM32, ADARB2, ADRB3, AGAP1, ALX4, ANKRD24, APC2, ARL2, ARL9, ATP5ME, AVPR1A, BCOR, BICDL2, BST1, C11orf91, C2CD2, CABLES1, CALY, CD247, CD8A, CDIP1, CDK2AP2, CELF4, CELF5, CEND1, CEP170B, CFAP251, CFAP73, CHAT, CHID1, CHST14, CHST15, CNN2, CNOT3, COL9A2, COXFA4L2, CRYBG2, CSPG5, DBNDD1, DCHS1, DMTN, DNAH10, DNM1, DUOX1, DUOXA1, DYSF, ECE2, EGR3, EHD3, ENDOV, EPS8L1, ESPN, F12, FAM110A, FBXO17, FBXO27, FBXO31, FNBP1, FOSB, FOXA3, FOXE1, FOXG1, FOXL2NB, FOXO3, FUT5, GNMT, GPR35, GSE1, GSTP1, HJV, HOATZ, HOXA7, HOXC13, HPCA, HTRA4, ID4, IRX2, ISLR2, ITPR3, JCAD, KBTBD11, KCNMB3, KCNT1, KIRREL2, LHX6, LIMCH1, LIMS2, LMAN2, LMF1, MAG, MCM5, MMP11, MMP25, MMP9, MROH1, MTURN, NAA30, NAALADL1, NBPF10, NBPF3, NFIC, NKX2-3, NOL3, NOXA1, NPBWR1, NRTN, NSMCE4A, NSUN7, OLFM2, OR10H2, OTOP3, OXT, PAK6, PAPLN, PAX8, PCDH17, PCDHGA1, PCDHGA2, PCDHGA3, PCDHGB1, PDE1C, PDZRN3, PENK, PEX10, PGLYRP1, PIMREG, PJVK, PKD1, PKMYT1, PLBD1, PLEK2, PLEKHD1, PLXND1, PNLIPRP2, PPFIA4, PRTN3, PSMA1, PTGFRN, PTGR3, PTPRN2, RARA, RASL11B, RBP1, REEP6, RGMA, RGS9BP, RHOU, RPH3AL, RSPH6A, S1PR5, SAMD14, SCAMP5, SCARF2, SCRT1, SEC14L4, SEMA6C, SFMBT2, SHANK1, SHH, SHROOM1, SKOR2, SLC12A5, SLC12A9, SLC17A7, SLC18A3, SLC25A22, SLC25A23, SMKR1, SMPD3, SOST, SPMIP6, SPTBN4, SRCIN1, ST20-MTHFS, SYMPK, SYNPO, TBCD, TBX15, TCERG1L, TGFBI, THTPA, TLX1, TNFSF9, TNNC2, TNRC18, TPRG1L, TRABD, TRH, TRMT9B, TSPOAP1, VIPR1, VLDLR, VMO1, VWA2, WDR74, WNT10B, WWC1, ZFHX2, ZIC4, ZIC5, ZMYND10, ZNF335

Column: 13148_2014_94_MOESM13_ESM.xlsx-S16-Unnamed_4
Caption: DMGs according to CGI involvement (Additional file 9: Table S12, Additional file 10: Table S**13**)  Additional file 13: Table S16: Middle HCC development–associated DMGs in cfDNA as determined by genomic CGI-shore involvement. (XLSX 106 KB)
Genes (1191): AACS, AATF, ABAT, ABCB1, ABCB8, ABCC3, ABCG5, ABHD1, ABLIM2, ABTB2, ACACA, ACAD9, ACBD3, ACLY, ACOX1, ACP4, ACP7, ADAM11, ADAM22, ADAM32, ADAM33, ADARB1, ADARB2, ADCY4, ADGRF3, ADHFE1, ADRB3, AFAP1, AGAP1, AGO2, AGPAT2, AHCTF1, AICDA, AK1, AK6, AKAP12, AKIRIN1, AKR1B1, AKT1S1, ALDH1A3, ALDH2, ALDH7A1, ALKAL2, ALX4, AMBRA1, AMDHD1, AMDHD2, AMN, ANK1, ANKRD16, ANKRD24, ANKRD33B, ANKS1A, ANPEP, AP3D1, AP5Z1, APC2, APCDD1L, APEX1, APLP1, APOA4, AQP5, ARFRP1, ARHGEF16, ARHGEF3, ARHGEF39, ARHGEF4, ARL2, ARL9, ARMH3, ARPC3, ARRDC1, ARRDC2, ARSB, ASAP1, ASB1, ASB2, ASB3, ASB8, ASCC2, ASH2L, ASPNAT, ASS1, ATAT1, ATCAY, ATN1, ATP10A, ATP5ME, ATP5MF-PTCD1, ATP6V0B, ATP8A2, ATP8B3, ATPSCKMT, AXIN1, AXIN2, B3GALT4, B9D1, BAG3, BAIAP2L2, BANP, BARX2, BAZ1A, BCAS3, BEST1, BEST2, BICDL2, BIN1, BIRC5, BPHL, BRF2, BRI3, BRSK1, BST1, C11orf91, C12orf57, C16orf95, C19orf38, C19orf67, C1QL4, C1QTNF2, C20orf204, C2CD2, C3orf18, C6orf52, C9orf43, CA5A, CA9, CABLES1, CABP7, CACNA1A, CACNB1, CACNG6, CALR, CALY, CAMTA1, CARD14, CASP6, CASP8AP2, CATSPERE, CATSPERG, CBX2, CC2D1A, CCDC138, CCDC159, CCDC183, CCDC57, CCDC87, CCDC88C, CCNT1, CCSAP, CD247, CD276, CD8A, CDC16, CDC42BPB, CDC42BPG, CDCA7, CDCA7L, CDH22, CDIP1, CDK11B, CDK2AP1, CDK2AP2, CDK3, CDKN1A, CDPF1, CDR2, CELF4, CELF5, CELSR1, CEND1, CENPA, CEP170B, CEP63, CEP83, CEP85L, CERS4, CFAP251, CFAP52, CFAP73, CFAP92, CHAC2, CHAMP1, CHAT, CHCHD7, CHD5, CHD9, CHFR, CHID1, CHRNA4, CHST13, CHST14, CHST15, CHSY1, CHTOP, CHURC1, CHURC1-FNTB, CIITA, CIMAP2, CIMIP2C, CIMIP6, CKAP4, CKM, CLCC1, CLCN1, CLIP1, CNDP2, CNIH2, CNN2, CNOT3, CNTNAP1, CNTNAP5, COL18A1, COL23A1, COL2A1, COL4A2, COL9A2, COLGALT1, COMMD5, COPS9, COX10, COX19, COX4I2, COX5B, COXFA4L2, CPLANE1, CPLX1, CPN1, CPNE2, CPPED1, CPXM1, CRABP1, CRAMP1, CREB3L1, CRIP2, CRKL, CRYBG2, CRYZL1, CSPG5, CSPP1, CSTF3, CTBP2, CTDNEP1, CTDP1, CTNS, CTSL, CUL2, CUL4A, CUX1, CYB561D2, CYBA, CYBRD1, CYP4F22, DAB2IP, DBNDD1, DCHS1, DCTN2, DDB1, DDX23, DDX31, DEGS1, DGCR8, DGKZ, DHCR24, DHX30, DHX37, DHX58, DICER1, DIDO1, DIP2C, DLGAP3, DLL4, DMPK, DMTN, DNAH10, DNAH2, DNAH8, DNAI1, DNM1, DNMT3A, DOC2B, DOK1, DPCD, DPEP3, DPH1, DPM2, DRAXIN, DUOX1, DUOXA1, DYNC1H1, DYSF, DZIP1, EBF4, ECE1, ECE2, ECHDC2, ECRG4, ECSIT, EDEM3, EEF1AKMT3, EGFL7, EGR3, EHD2, EHD3, EHMT1, EIF3G, EIF4G1, EIF5, EIPR1, ELAPOR1, ELAVL1, ELFN2, EMC6, EMC9, EMD, ENDOV, ENOPH1, ENTPD2, ENTPD3, EPHX1, EPO, EPOR, EPS15L1, EPS8L1, ERH, ERVMER34-1, ESCO1, ESPN, ESRRA, ETNPPL, EVC2, EXOC2, F12, F7, FAAH, FAAP20, FAAP24, FAM110A, FAM131A, FAM149B1, FAM167B, FAM193B, FAM20B, FAM20C, FAM89B, FAM91A1, FARSA, FAXC, FBXL22, FBXO17, FBXO27, FBXO31, FDPS, FIBCD1, FIS1, FNBP1, FOSB, FOSL1, FOXA3, FOXE1, FOXF1, FOXG1, FOXL2NB, FOXN3, FOXN4, FOXO3, FOXP4, FRRS1L, FSTL3, FTCD, FTSJ3, FUT5, FXR2, GAB2, GABRQ, GALNT9, GARIN5B, GATAD2A, GEMIN7, GET1, GFRA2, GGA1, GGACT, GGCX, GGT1, GIPC1, GIPR, GJC2, GJD2, GLB1L3, GLE1, GLI4, GMNN, GNAZ, GNG4, GNG8, GNMT, GNPDA1, GNPTG, GOLGA2, GOLGA7, GOLGA8B, GPATCH1, GPR101, GPR153, GPR19, GPR35, GPR75-ASB3, GPR78, GPRC5A, GRID2IP, GRIN1, GRIN2D, GRM4, GRPEL1, GSE1, GSK3A, GSPT2, GSTP1, GTF2H4, GTF2IRD1, GTPBP4, H6PD, HACD3, HDAC4, HDGFL2, HEBP1, HHIPL1, HIC1, HIF3A, HILPDA, HIPK2, HIVEP3, HJV, HOATZ, HOMEZ, HOXA7, HOXC4, HOXC5, HOXC6, HPCA, HS2ST1, HSF5, HSPE1-MOB4, HTRA4, HUWE1, HYLS1, ID4, IFT56, IGDCC3, IGDCC4, IGF2BP3, IGSF9B, IL17RA, ILF3, INO80, INPP5K, INS-IGF2, INTS11, INTS5, IRX6, ISM1, ITPR3, ITSN2, JCAD, JPT1, KARS1, KATNAL2, KBTBD11, KCNC4, KCNIP4, KCNMB3, KCNN1, KCNN3, KCNQ4, KCNT1, KDM1B, KDM4B, KHDC1, KIAA0513, KIRREL2, KISS1, KLC4, KLF6, KLHDC8A, KLHL25, KLK4, KPNA3, KRT18, LARS2, LCMT2, LENG8, LHX6, LIAT1, LIFR, LIMCH1, LIMS2, LINGO3, LIPE, LMAN2, LMF1, LMNTD2, LMTK2, LONP2, LOXL3, LPCAT1, LPGAT1, LRCH3, LRFN3, LRIT1, LRPAP1, LRRC47, LRRC8D, LRRFIP1, LRRN4, LSM10, LTBP3, LTF, LYAR, LYSET, MACROD1, MAG, MAGOH, MANEAL, MAP1LC3A, MAP3K14, MAP4K4, MAPKBP1, MARK2, MARK3, MATCAP1, MATK, MATN1, MBD1, MBP, MCEMP1, MCM5, MCRIP2, MDM2, MECR, MED4, MEIS1, MEIS3, MET, METTL6, MFAP2, MGA, MICALL2, MIDEAS, MMP11, MMP15, MMP17, MMP25, MMP28, MMP9, MNMIP1, MOB4, MPHOSPH8, MPST, MRGPRF, MRM2, MRM3, MRNIP, MROH1, MROH6, MRPL34, MRPL38, MRPL4, MSI1, MSTO1, MTHFD1L, MTIF2, MTIF3, MTNAP1, MTURN, MTUS1, MVB12B, MXD3, MYBPC2, MYH14, MYL12A, MYLK2, MYO16, MYO18A, MYO1F, MYO7A, MYOZ3, MYRIP, NAA30, NAA60, NAALADL1, NAE1, NAGK, NARF, NBEA, NBPF10, NBPF3, NCCRP1, NCK2, NCOR2, NDE1, NDOR1, NDUFA11, NDUFA8, NDUFAF5, NDUFS1, NDUFV1, NECAB3, NECAP2, NEK8, NFATC1, NFATC2, NFIC, NIBAN2, NIBAN3, NIPSNAP3B, NKX2-3, NOL3, NOP9, NOTCH1, NOTCH4, NOTUM, NOXA1, NPC1, NPDC1, NPRL2, NR2C2AP, NR4A1, NR5A2, NRTN, NSMCE4A, NSUN7, NT5C1B, NT5C1B-RDH14, NT5DC3, NTN5, NTNG1, NUDCD2, NUDT2, NUDT8, NUMBL, OBSCN, OLFM2, OR10H2, OSBP2, OSCAR, OSGEP, OSTC, OTOP2, OTOP3, OVOL1, OXT, P4HA2, P4HB, P4HTM, PACC1, PACS2, PACSIN2, PAK6, PALM, PAN2, PANK3, PAPLN, PARD6G, PARK7, PAX7, PAX8, PCDHB11, PCDHGA1, PCDHGA2, PCDHGA3, PCDHGB1, PCOLCE, PCSK9, PDE1C, PDE2A, PDE4C, PDE6D, PDPK1, PDXK, PDZD4, PEBP4, PENK, PEX10, PEX14, PGLYRP1, PGRMC2, PHGDH, PHOX2A, PIAS4, PIGX, PIK3R2, PIK3R4, PIM2, PIMREG, PIP5K1A, PIP5K1C, PIP5KL1, PISD, PITPNM2, PITRM1, PIWIL1, PJVK, PKD1, PKMYT1, PLA2G6, PLBD1, PLCB2, PLD4, PLEC, PLEK2, PLEKHB2, PLEKHD1, PLEKHG5, PLEKHM3, PLTP, PLXNB1, PLXNB3, PLXND1, PNLIPRP2, PNPLA2, PNPLA6, PNPLA7, PODNL1, POFUT3, POLE3, POLR1A, POLR2G, POLR2H, POLR3D, PPFIA3, PPFIA4, PPM1F, PPOX, PPP1R13L, PPP2R1A, PPP6R2, PRCC, PRDM11, PRDM16, PRDX3, PRELP, PRIMPOL, PRKAG2, PRKAR1B, PRKCG, PRKCQ, PRKD2, PRKRIP1, PRMT2IP, PRPSAP1, PRRC2A, PRRX2, PRSS27, PRSS33, PRSS36, PRTN3, PRX, PSD, PSMA1, PSMB3, PSMD12, PSMD8, PSMD9, PSME1, PSMG1, PTCD1, PTCH1, PTGFRN, PTGR3, PTPN23, PTPRN2, PTPRS, PYCARD, PYGM, QSOX2, RAB35, RAB37, RAB40C, RABGAP1L, RABGEF1, RAD51, RAD51D, RAI1, RALGDS, RAP1GAP, RAPGEF3, RARA, RARG, RASGRP1, RASGRP4, RASL10B, RASL11A, RASL11B, RAVER1, RBFOX3, RBM10, RBM14-RBM4, RBM27, RBP1, RCC1, RCOR1, REEP6, RELB, RER1, RETREG2, REXO1, RFLNB, RFXANK, RGMA, RGP1, RGS9, RGS9BP, RHOD, RHOU, RILP, RNF122, RNF157, RNF166, ROBO2, ROPN1L, ROR2, RPAP1, RPH3AL, RPL18, RPP14, RPS19, RPS6KA1, RPS6KA4, RPS8, RPS9, RPTOR, RRAGC, RRP12, RRP36, RRP7A, RSPH14, RSPH6A, RTN4R, RTN4RL1, RUFY2, RUSF1, RYR1, S100A5, S1PR5, SACK1E, SAFB, SAMD14, SARNP, SCAMP3, SCAMP5, SCARF2, SCCPDH, SCD5, SCNN1A, SCUBE1, SDCBP2, SDHA, SDHAF2, SEC14L1, SEC14L4, SEC24C, SELENOO, SEMA4B, SEMA6A, SEMA6C, SENP5, SERPINB8, SERPINH1, SET, SETD1B, SEZ6, SF3B2, SFMBT2, SH2B3, SH3BP2, SH3BP4, SH3GL1, SHANK1, SHC1, SHD, SHF, SHFL, SHH, SHISA8, SHISAL2B, SHROOM1, SHTN1, SIAH1, SIKE1, SIM2, SIPA1L3, SKOR2, SLC11A2, SLC12A4, SLC12A5, SLC12A9, SLC15A4, SLC16A3, SLC17A7, SLC18A3, SLC19A1, SLC22A11, SLC25A22, SLC25A23, SLC25A29, SLC25A35, SLC2A9, SLC35E2B, SLC35E3, SLC35F2, SLC36A4, SLC38A12, SLC6A11, SLC6A18, SLC7A1, SLC8A2, SLC8B1, SLC9D1, SMARCD3, SMIM26, SMKR1, SMOC2, SMOX, SMPD3, SMPD4, SMPDL3A, SNAI3, SNAPC5, SNX11, SNX15, SNX17, SNX29, SNX8, SOD2, SORBS1, SORCS2, SOST, SP6, SP7, SPAG4, SPAST, SPATA2L, SPDL1, SPG21, SPG7, SPHK2, SPMIP6, SPNS2, SPOUT1, SPPL2B, SPRY4, SPSB2, SPTBN4, SRC, SRCIN1, SRRM3, SRSF9, SSBP4, ST20-MTHFS, ST3GAL3, ST3GAL4, STAC2, STAC3, STARD10, STMND1, STOML2, STRN4, STX1B, STX5, SUGP1, SUGT1, SULF2, SUMO3, SUN1, SUPT20HL2, SUPT5H, SUPT7L, SUSD1, SYF2, SYMPK, SYNC, SYNPO, SYT15, TACC2, TACC3, TACR2, TADA2A, TAF6L, TAF9, TAL1, TANGO2, TARS3, TBC1D14, TBC1D17, TBC1D22A, TBC1D23, TBCD, TBK1, TBL2, TBX15, TCERG1L, TCF19, TCF7L2, TCP11L1, TEAD3, TEF, TESC, TFCP2L1, TFPT, TGFBI, TGFBR3, THAP3, THBS2, THRAP3, THTPA, TIMELESS, TIMM17A, TIPRL, TJP3, TKFC, TLCD4, TLCD4-RWDD3, TLX1, TMCC2, TMED10, TMEM107, TMEM127, TMEM138, TMEM141, TMEM143, TMEM14C, TMEM151A, TMEM184B, TMEM192, TMEM222, TMEM43, TMEM74B, TMEM94, TMPRSS6, TNFSF9, TNNC2, TNRC18, TNRC6C, TNS3, TOM1, TOM1L2, TOP1MT, TOR1A, TPI1, TPRG1L, TPST2, TRABD, TRAK1, TRAPPC11, TRAPPC6A, TRAPPC9, TRH, TRIM13, TRIM47, TRIM65, TRIP13, TRMT44, TRMT61B, TRMT9B, TRNAU1AP, TRNP1, TRPM2, TSACC, TSKU, TSPAN33, TSPOAP1, TTC16, TTC38, TTC7B, TUBD1, TUBGCP6, TXNRD2, U2AF2, U2SURP, UAP1L1, UBE2G2, UBE2R2, UCHL3, UCHL5, UCK2, UCKL1, UEVLD, UHRF1, ULK1, UNC13A, UNC5CL, UNKL, USF1, USP35, USP39, USP49, VEGFA, VGLL4, VIPR1, VIPR2, VKORC1, VLDLR, VMA12, VMO1, VPS37A, VPS37D, VWA2, WBP1, WDR25, WDR6, WDR74, WIPF2, WNK4, WNT10B, WNT11, WNT3A, WNT4, WNT5B, WNT7A, WWC1, WWC2, XKR6, XRCC6, XRN2, XYLB, XYLT2, YIF1A, YIF1B, YJU2B, YPEL3, YY1AP1, ZBTB16, ZBTB46, ZBTB49, ZC3H7B, ZCCHC14, ZCCHC4, ZDHHC13, ZDHHC14, ZDHHC18, ZFAND2B, ZFHX2, ZFHX3, ZFR2, ZFY, ZFYVE28, ZGPAT, ZIC4, ZIC5, ZKSCAN1, ZMYM4, ZMYND10, ZMYND15, ZNF236, ZNF274, ZNF276, ZNF277, ZNF284, ZNF296, ZNF317, ZNF335, ZNF362, ZNF396, ZNF423, ZNF425, ZNF445, ZNF487, ZNF500, ZNF512B, ZNF526, ZNF559, ZNF559-ZNF177, ZNF570, ZNF610, ZNF672, ZNF701, ZNF71, ZNF710, ZNF764, ZNF783, ZNF789, ZNF816-ZNF321P, ZNF823, ZNF831, ZNF836, ZNF844, ZNRD2, ZPBP2, ZSCAN22, ZSWIM4
